Paper: PMC10338795 (part 1 of 2)
Source: Rummagene, which extracts columns of genes from supplementary tables. Genes are given as human symbols even where the study used another organism, and not in the table's order.

Column: MCO2-4-e317-s002.xlsx-Table_S2-Table_S2_Lists_of_osteosarcoma-specific_and_upregulated_genes_OSUGs_identified_from_TSGs
Caption: (criteria: |fold change| ≥ 2, adjusted p value < 0.05) (Figure 1A and Table **S1**)  Supporting information  Click here for additional data file
Genes (562): AARS2, ABCG2, ABHD17C, ABRACL, ACER3, ACSM3, ACTG1, ACTN1, ACTR3, ADAMTS17, ADAR, ADAT1, ADGRB2, ADGRB3, ADGRF3, ADGRL1, ADTRP, AJUBA, AKAP7, AKIRIN1, AKT1, ALDH7A1, ALG1, ALG14, ALG1L2, ALMS1, ALYREF, ANKRD36C, ANKRD42, ANKRD45, ANKRD50, AOC2, APOA1, APOBR, ARL5B, ARPC3, ARSB, ASGR2, ATOX1, ATP8B2, ATXN3, AUNIP, AURKC, AUTS2, AZIN2, B3GALT6, B3GAT3, B4GALT7, BACC1, BACE1, BANP, BEAN1, BET1L, BEX1, BGLAP, BMP3, BORA, BORCS8-MEF2B, BPI, BPIFB4, C11orf24, C17orf100, C1QTNF5, C5, C5AR2, CABCOCO1, CABLES1, CACNA1A, CADM1, CAMSAP2, CATSPERT, CCDC146, CCDC169-SOHLH2, CCDC88A, CD300E, CDK20, CDKL5, CDRT4, CEMIP, CEMIP2, CENPS-CORT, CENPU, CEP164, CEP170B, CEP41, CERS2, CERS5, CFAP119, CFAP221, CFAP300, CFAP45, CGAS, CHPF2, CIAO1, CILK1, CIP2A, CKLF-CMTM1, CLBA1, CLHC1, CLIC6, CLMP, CLPTM1L, CLXN, CMIP, CNKSR3, CNTROB, COL26A1, COLGALT1, COPA, COQ10B, CORT, CPE, CPLANE2, CRACR2A, CRAMP1, CSRNP3, CTAG1A, CTNNB1, CTPS1, CTSL, CYP51A1, DACT3, DAPK1, DCSTAMP, DDIAS, DDX39A, DENND6B, DEUP1, DGUOK, DIPK1C, DIPK2A, DKK3, DMXL2, DNAJB14, DOK6, DPY19L3, DRAXIN, DUSP19, DYNLT3, EBF4, EDEM1, EEF1AKMT3, EEF1AKMT4, EFCAB11, EFNB3, EHD3, EMID1, ENHO, ENPP1, EOGT, EPHA5, EPOP, ERFE, ERO1A, ERVMER34-1, EVA1A, EVA1B, EXO5, EXTL2, FAAP24, FAM151B, FAM227A, FAT3, FAT4, FAXC, FGFR2, FLNB, FMR1, FRMD4B, FRMD7, FURIN, FXYD6, G2E3, GALNS, GDF11, GLMP, GLT8D2, GNG2, GOLT1B, GP1BB, GPM6B, GPR137B, GPR173, GPR75-ASB3, GSDME, GSR, GSTA1, H2AC13, H2AC19, H4C15, H4C2, HACD3, HACD4, HELZ2, HENMT1, HEPH, HGF, HHAT, HILPDA, HMGN5, HS2ST1, HSP90B1, HSPA13, HSPA5, HTR2A, ID2, IFT25, IGLL5, IL1R1, ILDR2, INSIG2, INTS6L, IPCEF1, JAKMIP2, JCHAIN, JDP2, KAZN, KCNAB2, KCNMB2, KHDRBS2, KIAA1549L, KIAA1586, KIAA1958, KIF6, KIRREL1, KLF16, KNL1, KNSTRN, KRABD1, KTI12, LACC1, LAMP5, LASP1, LCORL, LDAH, LKAAEAR1, LMLN, LPAR4, LPIN2, LRRC18, LTO1, MAB21L2, MAGED1, MAGI2, MAN1B1, MAP3K13, MCF2, MED6, MEIKIN, MELTF, MERTK, MFSD12, MIB1, MILR1, MINAR1, MIS18A, MIS18BP1, MKNK1, MLANA, MMP23B, MMS22L, MNMIP1, MOK, MORN1, MROH6, MSMO1, MTFP1, MTFR2, MX1, MYDGF, MYO1D, MYO1E, MYRF, MZB1, N4BP2, NBPF10, NBPF19, NBPF20, NBPF26, NBPF3, NCAM1, NCKAP5L, NCR3LG1, NDNF, NECTIN1, NECTIN4, NEFH, NEMP1, NEMP2, NIFK, NINL, NIP7, NIPAL2, NOL4L, NOTCH2NLA, NR2F1, NSMF, NSUN3, NTNG1, NUS1, OCSTAMP, ODF2, OMD, ORC1, ORC6, OS9, OTULIN, P3H1, P3H2, P3H3, P3H4, PAQR3, PAQR7, PARP11, PARPBP, PAX6, PCDHB5, PCED1A, PCLAF, PCNX3, PDIA3, PFAS, PHETA1, PHETA2, PHOSPHO1, PIEZO1, PIEZO2, PIGK, PIGO, PIGT, PIMREG, PIP4K2A, PLCD1, PLEKHA5, PLEKHS1, PLPP4, PLPP5, PLXNB2, PMF1-BGLAP, PPFIA2, PRAF2, PRELID1, PRELID3A, PRKACB, PRKCA, PRMT6, PROSER2, PROSER3, PRPSAP2, PRR3, PRR36, PRSS35, PRTG, PRXL2B, PSTK, PTCH1, PTH1R, PTPRD, PUM3, PYCR3, QTRT2, RAB39A, RAB8A, RAPGEF4, RARB, RDH11, REEP3, REXO5, RFLNA, RFT1, RGL1, RGPD1, RGPD2, RGS22, RGS3, RHBDD2, RHNO1, RMI2, RNF19B, RNF2, RPS6KA6, RRBP1, RTL5, RUBCNL, RUMY3, S100A13, SAMD4B, SAR1A, SARDH, SCN2A, SCUBE1, SDC2, SDF4, SEC11C, SEC22B, SEC24A, SEC31A, SELENOI, SELENON, SEMA3A, SEMA3D, SEMA4C, SEMA5A, SGMS2, SGO1, SGO2, SH3GL2, SH3PXD2A, SHISAL1, SHROOM3, SHTN1, SINHCAF, SLC17A5, SLC22A17, SLC29A3, SLC30A5, SLC35B2, SLC35B3, SLC35B4, SLC35D4, SLC35G1, SLC36A4, SLC38A10, SLC38A12, SLC39A7, SLC39A9, SLC46A1, SLC52A2, SLC71A2, SLC9B1, SLC9B2, SLF1, SLITRK6, SLX4IP, SMAD6, SMAD7, SMCO4, SMG9, SMKR1, SMPD3, SND1, SNX30, SOWAHC, SOWAHD, SPATA1, SPATA31H1, SPCS3, SPDL1, SPECC1, SPICE1, SPIN1, SPINDOC, SPNS1, SRGAP2C, SRGAP3, SS18, SSR1, SSX2B, ST3GAL4, ST8SIA1, STAT2, STEAP1B, STK26, STK4, SUCO, SUGCT, SULT1B1, SURF4, SUSD5, SYNDIG1, TANGO2, TBC1D30, TBC1D31, TBC1D32, TBC1D8B, TCEAL9, TDRD9, TEC, TEDC1, TEDC2, TENM2, TENM3, TENM4, TENT5A, TEX29, THBS1, THEMIS2, THSD7A, THSD8, TICRR, TIGAR, TMA16, TMED2, TMED7, TMED8, TMEM167A, TMEM169, TMEM181, TMEM208, TMEM214, TMEM263, TMEM86A, TMF1, TMIGD3, TNS3, TOP3A, TPGS2, TRAPPC14, TRAPPC2, TRIM61, TRIQK, TRO, TRPM7, TTC3, TVP23B, TVP23C, TVP23C-CDRT4, TXNL4B, TYW5, ULK4, UNC5C, USB1, USP6NL, VAMP4, VCPKMT, WFDC1, WHRN, WWP2, XAGE1A, XAGE1B, XXYLT1, YIPF5, YRDC, ZBTB41, ZBTB7C, ZDHHC20, ZFP69B, ZFP82, ZGRF1, ZNF112, ZNF136, ZNF177, ZNF208, ZNF221, ZNF329, ZNF334, ZNF33B, ZNF454, ZNF470, ZNF484, ZNF557, ZNF573, ZNF625, ZNF626, ZNF667, ZNF674, ZNF678, ZNF729, ZNF730, ZNF736, ZNF888, ZSCAN1

Column: MCO2-4-e317-s002.xlsx-Table_S4-Table_S4_List_of_differential_splicing_events_between_13_matched_pairs_of_osteosarcoma_and_adjacent_normal_tissues
Caption: (criteria: |fold change| ≥ 2, adjusted p value < 0.05) (Figure 1A and Table **S1**)  Supporting information  Click here for additional data file
Genes (966): AAMDC, ABCA8, ABCC5, ABCD4, ABI1, ABI3BP, ABLIM1, ABTB1, ACADM, ACADVL, ACIN1, ACO1, ACOT2, ACOT9, ACP1, ACSL1, ACTG1, ACTN1, ACTR2, ACYP1, ADAR, ADGRL2, ADIPOR1, ADSL, ADSS1, AIFM1, AKAP1, AKAP13, AKR1C2, AKT2, AKTIP, ALDOA, ALG13, ALKBH3, AMN1, AMPH, AMY2B, ANAPC11, ANAPC13, ANGPTL4, ANKHD1, ANKRD10, ANTXR1, ANTXR2, ANXA11, ANXA7, AOPEP, AP1S2, AP2B1, AP4M1, AP5M1, APBB1, APEX1, APLNR, APLP2, APOE, APOO, APP, ARFGAP1, ARFGAP2, ARHGAP17, ARID1B, ARIH2, ARMC6, ARMCX1, ARPP19, ASCC2, ASH2L, ASPH, ASTN2, ATG13, ATG16L1, ATG9A, ATP1B3, ATP2A1, ATP5F1C, ATP5MC1, ATP5MF, ATP5PF, ATRAID, AURKA, BBIP1, BBS10, BCAP29, BCAT2, BCL2L12, BCL2L13, BCL7B, BIN1, BIRC5, BKGD, BLZF1, BOD1, BRCC3, BRD8, BTG2, BUB3, BUD13, C11orf24, C12orf75, C18orf21, C1D, C1QC, C1orf122, C1orf52, C2CD5, C5orf22, CAB39L, CADM1, CALD1, CAMK2D, CANT1, CAPN1, CAPZB, CARD19, CASQ2, CAST, CAVIN3, CBLB, CCDC125, CCDC186, CCDC25, CCDC34, CCDC82, CCL4, CCL4L2, CCM2, CCNL1, CCNL2, CCSER2, CD151, CD276, CD34, CD46, CD55, CD59, CD99, CD99L2, CDC16, CDK1, CDK10, CDK5RAP3, CDKN1C, CDKN3, CELF1, CEP68, CEP70, CERCAM, CES1, CFLAR, CHCHD4, CHCHD5, CHEK2, CHID1, CHLSN, CHRDL1, CIMIP2B, CIZ1, CKM, CLASP2, CLCC1, CLDN15, CLDND1, CLEC11A, CLIP1, CLK4, CLTC, CLYBL, CNOT9, CNPPD1, COG1, COL1A1, COL6A3, COPS5, COX16, COX7A2L, CPSF4, CPSF7, CPT1A, CRAT, CREBZF, CREM, CRYAB, CRYZL1, CS, CSDE1, CSF3R, CSNK1A1, CSNK1G3, CST3, CSTPP1, CTCF, CTDSPL, CTSB, CTSL, CTTN, CUTC, CYB561D2, CYB5D2, CYB5R3, CYLD, CYSTM1, DAPK3, DAZAP2, DBI, DBN1, DCAF16, DCAF6, DCTN1, DCTN2, DCTN5, DDX10, DDX24, DDX42, DELE1, DERL1, DGLUCY, DGUOK, DHCR7, DHRS7B, DIAPH1, DIDO1, DNAJC19, DPF2, DRC8, DST, DUS1L, DUSP22, DUSP3, DUT, DXO, DYNLL2, DYSF, E2F6, EAF2, EBP, ECHDC2, ECI2, ECM2, ECSIT, EEF1A1, EEF1D, EEF2, EFCAB7, EFR3A, EGR1, EHMT1, EI24, EIF2B1, EIF3B, EIF3L, EIF4A2, ELMOD3, ELN, EMC9, EMD, EML1, ENAH, ENG, ENO1, ENOX2, ENPP2, ENSA, EOLA1, EOLA2, EPB41L2, EPS15, EPS15L1, EPSTI1, ERGIC3, ERH, ERMARD, ERP29, ERRFI1, ESAM, ETHE1, EXOC1, EXOC7, EXOSC3, FAAP20, FAM204A, FAN1, FAS, FASTK, FBLN2, FBXL4, FBXO22, FBXO25, FBXO3, FBXO44, FCGR2B, FERMT2, FGGY, FHIP2B, FIP1L1, FKBP10, FKBP8, FLAD1, FLNA, FN1, FNTA, FSTL1, FTH1, FXR1, FYRD1, G3BP1, G3BP2, GABARAPL1, GANAB, GATD3, GFPT1, GGA3, GGCX, GGT5, GLB1, GLG1, GLYR1, GMPPA, GMPR, GMPR2, GNB2, GOLGA2, GOPC, GOSR2, GPAT2, GPATCH4, GPATCH8, GPBP1, GPBP1L1, GPRC5B, GPX3, GRB2, GRHPR, GSK3A, GSN, GSTK1, GTF3A, GTPBP10, GTPBP2, GUK1, H1-0, H4C14, HCCS, HDAC8, HECTD1, HM13, HMGCL, HMGCS1, HMGN3, HMOX1, HNRNPC, HNRNPDL, HNRNPK, HNRNPL, HNRNPUL1, HOXC10, HOXD8, HP1BP3, HSF2, HTD2, HYI, HYLS1, IARS1, IDE, IDH3B, IFI44, IFT46, IFTAP, ILF3, IMMP1L, IMMT, IMPDH2, ING3, INKA1, INPPL1, INTS10, INTS14, INTS3, IQCK, ITFG2, ITGA6, ITGA7, ITGB1, ITGB1BP1, ITGB3BP, ITM2C, ITPRID2, IWS1, JMJD7-PLA2G4B, JMJD8, JUN, KANSL2, KANSL3, KAT5, KAZALD1, KCNMA1, KCTD9, KDELR1, KHSRP, KIAA1217, KIDINS220, KIF13A, KIF16B, KIFAP3, KITLG, KLF4, KLF6, KLHDC3, KLHL18, KLHL9, KMT5B, KPNA3, KRABD5, KTN1, LAMP2, LARP4, LAS1L, LAT2, LBH, LDAF1, LDB1, LETMD1, LGALS9, LHFPL6, LIMCH1, LIMS1, LMBR1L, LMNA, LMO7, LPIN1, LRP10, LRRC28, LRRC37A, LRRC41, LRRC70, LRRFIP1, LRRFIP2, LRSAM1, LSM14A, LTAP1, LTBP1, LY6E, LYPLAL1, M6PR, MACF1, MACROH2A1, MAD1L1, MADD, MAGED2, MAP1LC3A, MAP4, MAPKAP1, MARK3, MAST4, MATR3, MAX, MB, MBD1, MBD6, MBNL1, MBNL2, MCEE, MEAF6, MECP2, MED16, MED21, MED25, MED28, MEF2A, MEF2C, MEF2D, MERTK, METRNL, METTL22, METTL23, METTL26, METTL9, MFAP4, MFF, MFN2, MFSD11, MGAT1, MGME1, MIA2, MIEF1, MINDY1, MINDY3, MKNK1, MLF1, MLIP, MLST8, MLX, MMP2, MORF4L2, MPPE1, MPZL1, MRC2, MRPL2, MRPL35, MRPL43, MRPL55, MRPS28, MRPS33, MSL1, MSRB1, MSRB3, MTA2, MTDH, MTERF1, MTERF4, MTFR1, MTMR14, MTRR, MX1, MYH11, MYL12A, MYL5, MYL6, MYLIP, MYO18A, MYOM2, N4BP2L1, NAP1L1, NAPA, NAT1, NAXD, NBPF14, NCBP2, NCBP3, NDEL1, NDRG2, NDUFAF1, NDUFAF5, NDUFC1, NDUFV3, NECAP2, NEDD1, NEDD4, NELFCD, NENF, NEXN, NFATC4, NFE2L1, NFIX, NGLY1, NIPA2, NNMT, NOL8, NPTN, NR3C1, NRDC, NSMCE2, NSRP1, NTAQ1, NTMT1, NTPCR, NUCB1, NUDT16, NUP54, OAZ2, OGDH, OGFR, OLFML2B, OPA1, OPTN, ORMDL1, OSBPL2, OSBPL6, OSBPL9, OSCP1, OTUD5, OXLD1, OXR1, P4HA1, PAAF1, PAF1, PALLD, PAM, PANK4, PAPOLA, PARK7, PARP6, PAXX, PBX1, PCM1, PCMT1, PCNX1, PDCD10, PDCD6IP, PDE4DIP, PDLIM2, PDLIM3, PDLIM5, PDLIM7, PEMT, PER1, PEX2, PFKFB3, PFKM, PFN1, PFN2, PHACTR4, PHC1, PHF20, PHF3, PHKB, PHTF2, PICALM, PIGT, PIM3, PIP4P1, PJA1, PLAGL1, PLCG1, PLD3, PLOD1, PLPP1, PLPP5, PLXND1, PMS1, PNISR, POLG, POMGNT1, POP7, POPDC2, POPDC3, PORCN, POSTN, PPA2, PPCS, PPFIBP1, PPHLN1, PPIH, PPIL3, PPOX, PPP1R12A, PPP1R13B, PPP4R3B, PRDM2, PRKAB2, PRKAG1, PRMT7, PRORP, PRPF18, PRPF3, PRPF40A, PRRX1, PRUNE1, PSAP, PSME3IP1, PSTK, PTBP2, PTK2, PTMS, PTPA, PTPN20, PTS, PUF60, PYM1, QKI, QSOX1, R3HDM1, RAB6A, RABL3, RAD1, RAD17, RAP1GDS1, RBFOX2, RBM33, RBMS1, RBMX2, RCAN2, RCCD1, RELA, REX1BD, RFC4, RFESD, RFX5, RFXANK, RGS19, RHOJ, RHOT2, RIDA, RNASE1, RNF115, RNF14, RNF146, RNF167, RNF217, RNF40, RNPC3, RNPS1, RPA2, RPL35A, RPL41, RPN2, RPP14, RPRD1A, RPRD1B, RPS19BP1, RPS24, RRAGB, RTKN, RTL8A, RTN2, RWDD1, RWDD2B, RWDD3, S1PR1, SASH1, SAT1, SCAND1, SCMH1, SEC14L1, SEC24C, SEC31A, SECISBP2, SELENOO, SELPLG, SEPTIN11, SEPTIN2, SEPTIN6, SEPTIN8, SEPTIN9, SERBP1, SERPINE1, SERPINH1, SETD5, SF1, SF3A2, SFSWAP, SFT2D1, SGCA, SGCE, SGSH, SH3BGR, SH3GLB2, SH3KBP1, SHISA4, SHISA5, SHMT1, SIDT2, SIMC1, SIRAL1, SIRAL2, SIRT2, SIRT7, SKA2, SKIC2, SKIL, SLAIN2, SLC10A3, SLC16A1, SLC25A13, SLC25A17, SLC25A26, SLC25A37, SLC25A39, SLC25A40, SLC2A8, SLC35A2, SLC35B1, SLC36A2, SLC37A4, SLC39A11, SLC39A13, SLC39A9, SLC41A3, SLC44A1, SLC44A2, SLC75A1, SLC9D1, SLMAP, SMAP1, SMARCA1, SMARCA2, SMARCC2, SMOC2, SMTN, SMUG1, SNAPC5, SNRPA1, SNRPB, SNX13, SNX21, SNX24, SOCS2, SORBS2, SORBS3, SPARC, SPART, SPATA20, SPATA7, SPATS2, SPG7, SPIN2B, SPOP, SPRYD3, SPSB2, SPTAN1, SQOR, SRPK2, SRPRA, SRRM1, SRRM2, SRSF1, SRSF6, SRSF8, SSBP3, SSR4, ST20-MTHFS, ST3GAL6, STAC3, STAU1, STAU2, STIM1, STIP1, STK25, STOML1, STRADA, STRADB, STYXL1, SUOX, SURF1, SURF2, SVIL, SYNGR2, TAB2, TACC1, TACC2, TAF12, TARS2, TATDN1, TAX1BP1, TBC1D15, TBC1D4, TBC1D9B, TBL2, TCEA2, TCEAL4, TCERG1, TCF25, TEAD2, TEAD4, TENT2, TENT5A, THAP4, THAP6, THOC5, THRA, TIA1, TINF2, TJAP1, TJP1, TK1, TM2D2, TMEM11, TMEM134, TMEM175, TMEM185A, TMEM214, TMEM234, TMEM38B, TMEM70, TMUB2, TNFSF12-TNFSF13, TNNI2, TNNT1, TNNT3, TOMM6, TP53I3, TPD52L1, TPD52L2, TPM1, TPM2, TPM3, TRIM13, TRIM27, TRMT13, TRO, TSC22D4, TSEN15, TSEN34, TSLIG1, TSSC4, TTC31, TULP3, TUSC3, TXNL1, TXNL4A, TYK2, U2AF1L4, UBA1, UBA52, UBAP2L, UBC, UBE2D3, UBL7, UBQLN1, UCHL5, UCKL1, UFD1, UGP2, UIMC1, UQCC4, UQCC6, USF1, USO1, USP16, USP25, USP36, USP47, USP5, VAT1, VCL, VDAC3, VEGFB, VEZT, VIPAS39, VIT, VMO1, VPS25, VPS28, VPS29, VPS39, VRK2, WARS1, WASHC2A, WBP2, WDR13, WDR20, WDR45, WDR48, WDR73, WDSUB1, XG, XPO7, YBX3, YPEL5, YWHAE, ZC3H14, ZC3H18, ZCCHC9, ZDHHC16, ZEB2, ZFP36, ZFP36L1, ZFP62, ZFYVE1, ZFYVE19, ZMYND11, ZNF135, ZNF140, ZNF302, ZNF317, ZNF438, ZNF655, ZNF664, ZNF691, ZNF7, ZNF84, ZNG1A, ZNG1E, ZNHIT6, ZSWIM7, ZYX

Column: MCO2-4-e317-s002.xlsx-Table_S6-Unnamed_1
Caption: (criteria: |fold change| ≥ 2, adjusted p value < 0.05) (Figure 1A and Table **S1**)  Supporting information  Click here for additional data file
Genes (2183): A1BG, A2M, AADAT, AAK1, AANAT, AASS, ABAT, ABCA1, ABCB1, ABCB11, ABCC1, ABCC2, ABCC5, ABCC8, ABCC9, ABCG2, ABL1, ABL2, ACAA2, ACACA, ACACB, ACAD8, ACADM, ACADS, ACADSB, ACAT1, ACE, ACE2, ACHE, ACLY, ACOX1, ACP1, ACP3, ACSL1, ACSL4, ACSS2, ACTA1, ACTG1, ACTN1, ACVR1, ACVR1B, ACY1, ADA, ADAM28, ADCY1, ADCY2, ADCY5, ADH1A, ADH1B, ADH1C, ADH4, ADH5, ADH7, ADK, ADORA1, ADORA2A, ADORA2B, ADORA3, ADRA1A, ADRA1B, ADRA1D, ADRA2A, ADRA2B, ADRA2C, ADRB1, ADRB2, ADRB3, ADSS1, ADSS2, AFM, AGT, AGTR1, AGXT, AGXT2, AHCY, AHR, AHSG, AHSP, AIFM1, AKR1A1, AKR1B1, AKR1B10, AKR1C1, AKR1C2, AKR1C3, AKR1C4, AKR1D1, AKT1, ALAD, ALAS1, ALAS2, ALB, ALDH18A1, ALDH1A1, ALDH1A2, ALDH1A3, ALDH1B1, ALDH2, ALDH3A1, ALDH3A2, ALDH3B1, ALDH3B2, ALDH4A1, ALDH5A1, ALDH6A1, ALDH7A1, ALDH9A1, ALDOA, ALK, ALKBH2, ALKBH3, ALOX5, ALPG, AMD1, AMN, AMT, AMY2A, AMY2B, ANGPTL3, ANKK1, ANO1, ANPEP, ANXA1, ANXA2, ANXA3, ANXA4, ANXA5, AOC1, AOC3, AOX1, APCS, APLP1, APLP2, APOA1, APOA2, APOA4, APOB, APOBEC1, APOBR, APOC2, APOC3, APOD, APOE, APOH, APOL1, APP, APRT, AQP1, AQP3, AR, ARF1, ARG1, ARG2, ARL2, AS3MT, ASGR2, ASIC1, ASIC2, ASMT, ASNS, ASPA, ASPG, ASPH, ASRGL1, ASS1, ATF1, ATF2, ATF3, ATF4, ATF5, ATF6, ATF7, ATIC, ATM, ATOX1, ATP1A1, ATP1A2, ATP1A3, ATP1A4, ATP1B1, ATP1B2, ATP1B3, ATP2A1, ATP2A2, ATP2B1, ATP2B2, ATP2B3, ATP2B4, ATP2C1, ATP2C2, ATP4A, ATP4B, ATP5F1A, ATP5F1D, ATP5MG, ATP5PO, ATP6AP1, ATP6V0A1, ATP6V0A2, ATP6V0A4, ATP6V0B, ATP6V0C, ATP6V0D1, ATP6V0D2, ATP6V0E1, ATP6V0E2, ATP6V1A, ATP6V1B1, ATP6V1B2, ATP6V1C1, ATP6V1C2, ATP6V1D, ATP6V1E1, ATP6V1E2, ATP6V1F, ATP6V1G1, ATP6V1G2, ATP6V1G3, ATP6V1H, AURKA, AURKB, AURKC, AVPR1A, AVPR1B, AVPR2, AXL, AZGP1, AZIN2, B2M, B4GALT1, B4GALT4, BAAT, BBOX1, BCAT1, BCAT2, BCHE, BCL2, BCR, BDH1, BDKRB1, BDKRB2, BDNF, BECN1, BGLAP, BHMT, BHMT2, BIRC5, BLK, BLVRA, BLVRB, BMP2K, BMPR1A, BMPR1B, BMPR2, BMX, BRAF, BRCC3, BST1, BTK, C1QA, C1QB, C1QBP, C1QC, C1R, C1S, C3, C4A, C4B, C4BPA, C4BPB, C5, C5AR1, C8A, C8B, C8G, C9, CA1, CA10, CA11, CA12, CA13, CA14, CA2, CA3, CA4, CA5A, CA5B, CA6, CA7, CA8, CA9, CACNA1A, CACNA1B, CACNA1C, CACNA1D, CACNA1E, CACNA1F, CACNA1G, CACNA1H, CACNA1I, CACNA1S, CACNA2D1, CACNA2D2, CACNA2D3, CACNA2D4, CACNB1, CACNB2, CACNB3, CACNB4, CACNG1, CACNG2, CACNG3, CACNG4, CACNG5, CACNG6, CACNG7, CACNG8, CADPS, CADPS2, CALB2, CALCA, CALCB, CALCR, CALCRL, CALM1, CALM2, CALM3, CALR, CALR3, CALY, CAMK1, CAMK1D, CAMK1G, CAMK2A, CAMK2B, CAMK2D, CAMK2G, CAMKK1, CAMKK2, CAMLG, CANX, CAPS, CARS1, CARS2, CARTPT, CASK, CASP1, CASP3, CASP9, CASQ1, CASQ2, CASR, CAST, CAT, CBR1, CBS, CBX5, CCDC51, CCKAR, CCKBR, CCL2, CCL8, CCND1, CCR4, CCR5, CCS, CCT3, CD163, CD19, CD1A, CD2, CD22, CD247, CD274, CD33, CD38, CD3D, CD3E, CD3G, CD4, CD44, CD52, CD55, CD79B, CD80, CD86, CDA, CDC42BPG, CDH11, CDH5, CDK1, CDK15, CDK16, CDK17, CDK2, CDK4, CDK5, CDK6, CDK7, CDK9, CDKL1, CDKL2, CDKN1A, CDO1, CEL, CES1, CFB, CFH, CFI, CFL1, CFTR, CHAT, CHEK1, CHEK2, CHP1, CHRM1, CHRM2, CHRM3, CHRM4, CHRM5, CHRNA1, CHRNA10, CHRNA2, CHRNA3, CHRNA4, CHRNA5, CHRNA6, CHRNA7, CHRNA9, CHRNB2, CHRNB3, CHRNB4, CHUK, CIB1, CIB2, CILK1, CIT, CKB, CKM, CKMT1A, CKMT2, CKS1B, CLASP1, CLCN2, CLEC3B, CLEC4E, CLIC1, CLK1, CLK2, CLK3, CLK4, CLU, CMPK1, CMTR1, CNGA1, CNR1, CNR2, COL1A1, COL2A1, COL3A1, COMT, COQ8A, COQ8B, COX4I1, COX5A, COX5B, COX6A2, COX6B1, COX6C, COX7A1, COX7B, COX7C, COX8A, COXFA4, COXFA4L2, CP, CPB1, CPB2, CPE, CPN1, CPN2, CPNE1, CPQ, CPS1, CPT1A, CPT2, CRAT, CRBN, CREB1, CRH, CROT, CRYZ, CS, CSAD, CSF1R, CSF2RA, CSF2RB, CSF3R, CSK, CSN3, CSNK1A1, CSNK1E, CSNK2A1, CSNK2A2, CSRP1, CSTB, CTDSP1, CTH, CTLA4, CTNNB1, CTNS, CTPS1, CTRB1, CTSL, CTSS, CUBN, CXCL10, CXCL12, CXCR1, CXCR4, CYB5A, CYB5R1, CYB5R3, CYBA, CYBB, CYCS, CYP11A1, CYP11B1, CYP11B2, CYP17A1, CYP19A1, CYP1A2, CYP1B1, CYP21A2, CYP26A1, CYP26B1, CYP26C1, CYP27B1, CYP2B6, CYP2C19, CYP2C8, CYP2C9, CYP2D6, CYP2E1, CYP3A4, CYP3A43, CYP3A5, CYP3A7, CYP4A11, CYP51A1, CYSLTR1, CYSLTR2, DAND5, DAO, DAPK1, DAPK2, DAPK3, DARS1, DARS2, DBH, DCD, DCK, DCLK1, DCLK2, DCLK3, DDAH1, DDC, DDR1, DDR2, DDX39B, DDX5, DGAT2, DGKA, DGKB, DGKD, DGKE, DGKG, DGKH, DGKI, DGKK, DGKQ, DGKZ, DHCR7, DHFR, DHODH, DHRS3, DHRS4, DIO3, DLAT, DLD, DLG4, DMD, DNMT1, DNMT3A, DNMT3B, DNPEP, DPEP1, DPP4, DPYD, DPYSL2, DRD1, DRD2, DRD3, DRD4, DRD5, DSP, DYRK1A, DYRK1B, EARS2, EBP, ECHS1, EDNRA, EDNRB, EEF1A1, EEF2, EGF, EGFR, EGLN1, EGLN2, EGLN3, EHHADH, EIF2AK1, EIF2AK2, EIF2AK4, EIF4A1, EIF6, ELANE, ELN, ELOVL2, ELOVL4, ELOVL5, ENO1, ENPEP, ENPP1, EPAS1, EPCAM, EPHA1, EPHA2, EPHA3, EPHA4, EPHA5, EPHA6, EPHA7, EPHA8, EPHB1, EPHB2, EPHB4, EPHB6, EPOR, EPRS1, EPX, ERBB2, ERBB3, ERBB4, ERN1, ERO1B, ESD, ESR1, ESR2, ESRRA, ESRRB, ESRRG, ETFDH, EZH1, EZH2, F10, F11, F12, F13A1, F13B, F2, F2R, F2RL3, F3, F5, F7, F8, F9, FAAH, FABP2, FABP6, FABP7, FADS1, FADS2, FARS2, FARSA, FARSB, FASN, FBN2, FBN3, FBP1, FCER1A, FCER1G, FCGR1A, FCGR2A, FCGR2B, FCGR2C, FCGR3A, FCGR3B, FCGRT, FCN3, FDPS, FDX1, FDXR, FECH, FEN1, FER, FES, FFAR1, FFAR4, FGA, FGB, FGF1, FGF19, FGF2, FGF23, FGF4, FGFR1, FGFR2, FGFR3, FGFR4, FGG, FGR, FKBP1A, FLNA, FLT1, FLT3, FLT4, FN1, FNTA, FNTB, FOLH1, FOLR1, FOLR2, FOLR3, FOS, FPGS, FPR1, FRK, FSHR, FTCD, FTH1, FTL, FTO, FUBP1, FXN, FXYD2, FYN, G6PD, GAA, GABBR1, GABBR2, GABRA1, GABRA2, GABRA3, GABRA4, GABRA5, GABRA6, GABRB1, GABRB2, GABRB3, GABRD, GABRE, GABRG1, GABRG2, GABRG3, GABRP, GABRQ, GABRR1, GAD1, GAD2, GADL1, GAK, GAMT, GANAB, GANC, GAPDH, GAPDHS, GART, GAST, GATM, GBA1, GC, GCA, GCAT, GCDH, GCGR, GCLC, GCLM, GDNF, GFER, GFUS, GGCX, GGPS1, GGT1, GHR, GHRHR, GHSR, GJA1, GLA, GLB1, GLDC, GLO1, GLP1R, GLP2R, GLRA1, GLRA2, GLRA3, GLRB, GLRX, GLRX2, GLS, GLS2, GLT6D1, GLTP, GLUD1, GLUD2, GLUL, GLYAT, GLYATL1, GLYATL2, GM2A, GMPS, GNG2, GNMT, GNRHR, GOT1, GOT2, GP1BA, GP9, GPBAR1, GPD1, GPER1, GPHN, GPI, GPR12, GPR18, GPR35, GPR55, GPRC5A, GPT, GPT2, GPX1, GPX2, GPX3, GPX4, GPX5, GPX6, GPX7, GRB2, GRIA1, GRIA2, GRIA3, GRIA4, GRIK1, GRIK2, GRIK3, GRIK4, GRIK5, GRIN1, GRIN2A, GRIN2B, GRIN2C, GRIN2D, GRIN3A, GRIN3B, GRM1, GRM4, GRM5, GRM7, GRM8, GSK3A, GSK3B, GSN, GSR, GSS, GSTA1, GSTA2, GSTA3, GSTA4, GSTA5, GSTK1, GSTM1, GSTM2, GSTM3, GSTM4, GSTM5, GSTO1, GSTO2, GSTP1, GSTT1, GSTT2, GSTT2B, GSTZ1, GUCY1A1, GUCY1A2, GUCY1B1, GUCY2C, H1-4, H6PD, HABP2, HABP4, HADH, HADHA, HAGH, HAO1, HAO2, HAPLN1, HAPLN3, HBA1, HBB, HCAR2, HCAR3, HCK, HCN2, HCRT, HCRTR1, HCRTR2, HDAC1, HDAC10, HDAC11, HDAC2, HDAC3, HDAC4, HDAC5, HDAC6, HDAC7, HDAC8, HDAC9, HDC, HDGF, HEPHL1, HEXB, HGF, HGS, HIBADH, HIF1A, HINT1, HIPK2, HIPK3, HLA-A, HLA-B, HLA-DRA, HLA-DRB1, HLA-DRB3, HLA-DRB4, HLA-DRB5, HLCS, HM13, HMGB1, HMGCR, HMMR, HMOX1, HMOX2, HNF4A, HNF4G, HNMT, HNRNPA2B1, HNRNPD, HNRNPH1, HNRNPH3, HNRNPK, HNRNPL, HOXA10, HP, HP1BP3, HPD, HPGD, HPGDS, HPR, HPRT1, HPX, HRG, HRH1, HRH2, HRH3, HRH4, HRNR, HSD11B1, HSD11B2, HSD17B1, HSD17B10, HSD17B2, HSD17B3, HSD17B4, HSD17B7, HSD17B8, HSD3B1, HSD3B2, HSP90AA1, HSP90B1, HSPA13, HSPA5, HSPA8, HSPB1, HSPD1, HSPG2, HTATIP2, HTR1A, HTR1B, HTR1D, HTR1E, HTR1F, HTR2A, HTR2B, HTR2C, HTR3A, HTR3B, HTR3C, HTR3D, HTR3E, HTR4, HTR5A, HTR6, HTR7, HTT, IAPP, ICAM1, IDE, IDH1, IDH2, IDH3A, IDH3B, IDH3G, IDO1, IFNAR1, IFNAR2, IFNG, IFNGR1, IFNGR2, IGF1R, IGF2R, IGFALS, IGFBP3, IGFBP7, IGLL1, IGSF10, IKBKB, IKBKE, IL11RA, IL12B, IL13, IL15, IL17A, IL1A, IL1B, IL1R1, IL1RN, IL2, IL23A, IL2RA, IL2RB, IL2RG, IL3, IL3RA, IL4I1, IL4R, IL5, IL5RA, IL6, IL6R, IMPA1, IMPA2, IMPDH1, IMPDH2, IMPG2, INS, INSR, INSRR, IQGAP1, IRAK1, IRAK3, IRAK4, ISYNA1, ITGA2B, ITGA4, ITGAL, ITGAV, ITGAX, ITGB1, ITGB3, ITGB7, ITIH1, ITIH2, ITIH3, ITIH4, ITK, ITPA, ITPR1, ITPR2, ITPR3, IVD, JAK1, JAK2, JAK3, JCHAIN, JDP2, JUN, JUP, KARS1, KCNA1, KCNA10, KCNA2, KCNA3, KCNA4, KCNA5, KCNA6, KCNA7, KCNB1, KCNB2, KCNC1, KCNC2, KCNC3, KCND1, KCND2, KCND3, KCNH1, KCNH2, KCNH6, KCNH7, KCNJ1, KCNJ10, KCNJ11, KCNJ12, KCNJ14, KCNJ15, KCNJ2, KCNJ3, KCNJ4, KCNJ5, KCNJ6, KCNJ8, KCNJ9, KCNK1, KCNK2, KCNK3, KCNK6, KCNK9, KCNMA1, KCNMB1, KCNMB2, KCNMB3, KCNMB4, KCNN1, KCNN2, KCNN3, KCNN4, KCNQ1, KCNQ2, KCNQ3, KCNQ4, KCNQ5, KDM5D, KDR, KEAP1, KHSRP, KIT, KLK1, KLK3, KLKB1, KNG1, KRAS, KRT1, KRT10, KRT12, KRT14, KRT16, KRT2, KRT5, KRT6A, KRT7, KRT8, KRT9, KRTAP5-2, KYAT1, KYAT3, KYNU, L1CAM, LALBA, LATS1, LAYN, LCK, LCN1, LCT, LDHA, LDHAL6A, LDHAL6B, LDHB, LDHC, LDLR, LEF1, LEPR, LGALS1, LGALS3, LHCGR, LIAS, LIG1, LIG3, LIMK1, LIMK2, LIPF, LIPT1, LMAN1, LPA, LPL, LRAT, LRG1, LRP1, LRP2, LRRK2, LSM6, LTA, LTA4H, LTC4S, LTF, LTK, LUM, LY96, LYN, LYVE1, LYZ, M6PR, MAEA, MAOA, MAOB, MAP1A, MAP2, MAP2K1, MAP2K2, MAP2K3, MAP2K5, MAP2K6, MAP3K1, MAP3K10, MAP3K11, MAP3K12, MAP3K13, MAP3K15, MAP3K19, MAP3K2, MAP3K20, MAP3K3, MAP3K4, MAP3K6, MAP3K9, MAP4, MAP4K1, MAP4K2, MAP4K3, MAP4K4, MAP4K5, MAPK1, MAPK10, MAPK11, MAPK12, MAPK13, MAPK14, MAPK15, MAPK3, MAPK4, MAPK6, MAPK7, MAPK8, MAPK8IP1, MAPK9, MAPKAPK5, MAPT, MARCO, MARK1, MARK2, MARK3, MARK4, MAST1, MAT1A, MAT2A, MATK, MB, MC1R, MC2R, MC3R, MC4R, MC5R, MCCC1, MCCC2, MCFD2, MCHR1, MDH1, MDH2, MDM2, ME1, ME2, ME3, MELK, MERTK, MET, METAP2, MGAM, MGMT, MGST1, MGST2, MGST3, MINK1, MKNK1, MKNK2, MLNR, MMAA, MMACHC, MME, MMP12, MMP2, MMP25, MMP9, MMUT, MOCOS, MOCS2, MPG, MPL, MPO, MR1, MRC1, MS4A1, MS4A2, MSMO1, MST1R, MT-ATP6, MT-CO1, MT-CO2, MT-CO3, MT-ND1, MT-ND2, MT-ND3, MT-ND4, MT-ND4L, MT-ND5, MT-ND6, MT1A, MT1B, MT1E, MT1F, MT1G, MT1H, MT1HL1, MT1M, MT1X, MT2A, MT3, MT4, MTAP, MTF1, MTHFD1, MTHFD2, MTHFR, MTNR1A, MTNR1B, MTOR, MTR, MTRR, MTTP, MUSK, MYC, MYH9, MYLK, MYLK2, MYLK3, MYLK4, MYO3A, NAAA, NADSYN1, NAGA, NAGK, NAGLU, NAGPA, NAGS, NARS1, NARS2, NCAN, NCF1, NCF2, NCF4, NCOA2, NCS1, NDUFA1, NDUFA10, NDUFA11, NDUFA12, NDUFA13, NDUFA2, NDUFA3, NDUFA5, NDUFA6, NDUFA7, NDUFA8, NDUFA9, NDUFAB1, NDUFB1, NDUFB10, NDUFB2, NDUFB3, NDUFB4, NDUFB5, NDUFB6, NDUFB7, NDUFB8, NDUFB9, NDUFC1, NDUFC2, NDUFS1, NDUFS2, NDUFS3, NDUFS4, NDUFS5, NDUFS6, NDUFS7, NDUFS8, NDUFV1, NDUFV2, NDUFV3, NECTIN4, NEIL1, NEIL2, NEK1, NEK11, NEK2, NEK3, NEK4, NEK5, NEK9, NEU1, NEU2, NFATC1, NFKB1, NFKB2, NFKBIA, NFS1, NGF, NID1, NIM1K, NISCH, NME1, NNMT, NNT, NOD2, NOLC1, NOMO1, NOS1, NOS2, NOS3, NOX1, NPC1L1, NPEPPS, NPM1, NPPB, NPR1, NPR2, NPR3, NPSR1, NPY, NPY2R, NQO1, NQO2, NR0B1, NR1H2, NR1H3, NR1H4, NR1I2, NR1I3, NR3C1, NR3C2, NR4A3, NRXN1, NSDHL, NT5E, NTRK1, NTRK2, NTRK3, NTSR2, NUAK1, NUAK2, NUCB1, NUCB2, OAT, OAZ1, OBP2A, ODC1, OGA, OGDH, OGFOD1, OGFOD2, OPLAH, OPRD1, OPRK1, OPRL1, OPRM1, ORM1, ORM2, OTC, OXSR1, OXTR, P2RX4, P2RY12, P3H1, P3H2, P3H3, P4HA1, P4HB, P4HTM, PADI4, PAEP, PAH, PAICS, PAK1, PAK2, PAK3, PAK4, PAK5, PAK6, PAM, PANX1, PAPSS1, PARK7, PARP1, PARP2, PARP3, PC, PCCA, PCCB, PCNA, PCSK9, PCYT1A, PCYT1B, PDCD1, PDCD6, PDE10A, PDE11A, PDE1A, PDE1B, PDE1C, PDE2A, PDE3A, PDE3B, PDE4A, PDE4B, PDE4C, PDE4D, PDE5A, PDE6A, PDE6B, PDE6C, PDE6G, PDE6H, PDE7A, PDE7B, PDE8A, PDE8B, PDE9A, PDGFRA, PDGFRB, PDHA1, PDHA2, PDHB, PDIA3, PDK1, PDK4, PDPK1, PDXK, PDXP, PEBP1, PECR, PEF1, PF4, PFAS, PFN1, PGA5, PGAM1, PGD, PGF, PGK1, PGLYRP2, PGR, PGRMC1, PHB2, PHGDH, PHKG1, PHOSPHO1, PHYH, PHYKPL, PI4KB, PIK3C2B, PIK3C2G, PIK3CA, PIK3CB, PIK3CD, PIK3CG, PIM1, PIM3, PIP4K2B, PIP4K2C, PIPOX, PKLR, PKM, PKMYT1, PKN1, PKN2, PLA2G10, PLA2G1B, PLA2G2A, PLA2G2D, PLA2G2E, PLA2G4A, PLAT, PLAU, PLAUR, PLCXD3, PLD1, PLD2, PLEKHA1, PLG, PLIN3, PLK1, PLK2, PLK3, PLK4, PLOD1, PLOD2, PLOD3, PLPBP, PML, PMP2, PNLIP, PNP, PNPO, POLA1, POLA2, POLB, POLE, POLE2, POLE3, POLE4, POMC, PON1, POR, PPARA, PPARD, PPARG, PPARGC1B, PPAT, PPBP, PPCDC, PPIA, PPIF, PPP2CA, PPP2CB, PPP3R1, PPP3R2, PPT1, PRDX1, PRDX2, PRDX5, PRDX6, PRG2, PRKAA1, PRKAA2, PRKAB1, PRKAB2, PRKACA, PRKACB, PRKAG1, PRKAG2, PRKAG3, PRKCA, PRKCB, PRKCD, PRKCE, PRKCG, PRKCI, PRKCQ, PRKCZ, PRKD1, PRKDC, PRKG2, PRLR, PRNP, PROC, PROCR, PROS1, PRP4K, PRSS1, PSAT1, PSG5, PSMB1, PSMB10, PSMB2, PSMB5, PSMB8, PSMB9, PSME1, PSPH, PTAFR, PTGDR, PTGDR2, PTGDS, PTGER1, PTGER2, PTGER3, PTGER4, PTGES3, PTGFR, PTGIR, PTGIS, PTGR2, PTGS1, PTGS2, PTH1R, PTH2R, PTK2, PTK2B, PTK6, PTPN12, PTPN4, PTPN6, PTPRE, PTPRS, PTS, PYCR1, PYCR2, PYGB, PYGM, PZP, QDPR, QPRT, RAC1, RAC2, RACK1, RAF1, RAMP1, RAMP2, RAMP3, RANBP1, RARA, RARB, RARG, RARRES1, RBP1, RBP4, RCAN1, RDH11, RDH12, RDH13, RDH14, RDH5, RDH8, RELA, REN, RENBP, RET, RETSAT, RFK, RGN, RHD, RHO, RHOB, RIC3, RIOK1, RIOK2, RIOK3, RIPK1, RIPK2, RIPK4, RNASE1, RNASE3, ROCK1, ROCK2, RORA, RORB, ROS1, RPE65, RPL10, RPL14, RPL18, RPL23A, RPL3, RPL35, RPL4, RPS13, RPS17, RPS18, RPS19, RPS2, RPS28, RPS5, RPS6, RPS6KA1, RPS6KA3, RPS6KA4, RPS6KA6, RPS8, RPS9, RPSA, RRM1, RRM2, RRM2B, RTCB, RXRA, RXRB, RXRG, RYR1, RYR2, S100A1, S100A12, S100A13, S100A16, S100A2, S100A4, S100A6, S100A7, S100A8, S100A9, S100B, S100P, S1PR1, S1PR3, S1PR4, S1PR5, SBK1, SBK3, SCLY, SCN10A, SCN11A, SCN1A, SCN1B, SCN2A, SCN2B, SCN3A, SCN3B, SCN4A, SCN4B, SCN5A, SCN7A, SCN8A, SCN9A, SCNN1A, SCNN1B, SCNN1D, SCNN1G, SCO1, SCTR, SDC2, SDHA, SDHD, SDS, SDSL, SEC14L2, SEC14L3, SEC14L4, SELE, SELENOP, SELP, SEMG1, SEMG2, SEPSECS, SERPINA1, SERPINA3, SERPINA4, SERPINA5, SERPINA6, SERPINA7, SERPINB2, SERPINB3, SERPINB6, SERPINB9, SERPINC1, SERPIND1, SERPINE1, SERPINF1, SERPINF2, SERPING1, SF1, SF3A2, SFPQ, SFRP4, SGK1, SGK3, SGPL1, SH2B3, SHBG, SHMT1, SHMT2, SI, SIGMAR1, SIK1, SIK2, SIK3, SIRT5, SIVA1, SLAMF7, SLC10A1, SLC10A2, SLC11A2, SLC12A1, SLC12A2, SLC12A3, SLC12A4, SLC12A5, SLC12A6, SLC12A7, SLC15A1, SLC15A2, SLC16A1, SLC16A2, SLC16A3, SLC16A4, SLC16A5, SLC16A6, SLC16A7, SLC16A8, SLC18A1, SLC18A2, SLC1A1, SLC1A2, SLC1A3, SLC1A5, SLC1A6, SLC1A7, SLC22A11, SLC22A12, SLC22A4, SLC22A5, SLC22A6, SLC22A7, SLC22A8, SLC25A12, SLC25A13, SLC25A15, SLC25A2, SLC25A20, SLC25A29, SLC25A4, SLC25A5, SLC25A6, SLC29A1, SLC29A2, SLC29A4, SLC2A1, SLC2A2, SLC38A1, SLC38A2, SLC38A3, SLC38A4, SLC52A2, SLC5A2, SLC5A5, SLC5A6, SLC6A1, SLC6A2, SLC6A3, SLC6A4, SLC6A8, SLC7A1, SLC7A11, SLC7A2, SLC7A3, SLC7A4, SLC7A7, SLC7A8, SLC8A1, SLC9A1, SLC9A3, SLCO1B1, SLCO1B3, SLCO2B1, SLK, SMN2, SMO, SMPD1, SNAP25, SNCA, SNRK, SNRPD2, SOAT1, SOD1, SOD2, SOD3, SORD, SOST, SPARC, SPTLC1, SPTLC2, SPTLC3, SQLE, SRC, SRD5A1, SRD5A2, SRD5A3, SREBF1, SRI, SRMS, SRP14, SRPK2, SRR, SRSF1, SRSF4, SSTR1, SSTR2, SSTR3, SSTR4, SSTR5, ST14, ST3GAL5, STAB2, STAT5B, STIP1, STK10, STK16, STK17A, STK17B, STK24, STK26, STK3, STK32A, STK33, STK35, STK36, STK38, STK38L, STK39, STMN4, SUCNR1, SULT1E1, SULT2B1, SV2A, SYK, SYT2, TAAR1, TAB1, TAC3, TACR1, TACSTD2, TAGLN, TAGLN2, TAOK1, TAOK2, TAOK3, TARS1, TARS2, TAS1R2, TAS2R16, TAT, TBK1, TBXAS1, TCIRG1, TCN1, TEC, TEK, TERT, TESK1, TESMIN, TF, TFF1, TFF2, TFPI, TFR2, TFRC, TGFB1, TGFBR1, TGFBR2, TGM2, TH, THBD, THRA, THRB, TIE1, TK2, TKT, TLK1, TLK2, TLR2, TLR4, TLR7, TLR8, TLR9, TMLHE, TMPRSS2, TNF, TNFAIP6, TNFRSF17, TNFRSF1A, TNFRSF1B, TNFRSF8, TNFSF11, TNFSF13B, TNIK, TNK1, TNK2, TNNC1, TNNC2, TNNI3K, TOP1, TOP1MT, TOP2A, TOP2B, TP53, TP73, TPH1, TPH2, TPI1, TPK1, TPM1, TPMT, TPO, TPT1, TRAPPC3, TRDMT1, TRHR, TRPA1, TRPM4, TRPM8, TRPV1, TRPV2, TRPV3, TRPV4, TSHR, TSLP, TSPO, TSSK1B, TTK, TTLL3, TTR, TUBA1A, TUBA3C, TUBA4A, TUBB, TUBB1, TUBB3, TUBB4A, TUBB4B, TUBB6, TUBD1, TUBE1, TUBG1, TUFM, TXK, TXNRD1, TYK2, TYMP, TYMS, TYR, TYRO3, UCKL1, UGCG, UGDH, UGT1A1, UGT1A9, ULK1, ULK2, ULK3, UTRN, VAMP1, VAMP2, VARS1, VCAM1, VCAN, VDAC1, VDR, VEGFA, VEGFB, VIM, VKORC1, VKORC1L1, VLDLR, VTN, VWF, WARS1, WARS2, WEE1, XDH, XIAP, XPO1, YARS1, YARS2, YES1, YWHAB, ZAP70, ZYX
